Paper: PMC9458853
Gene lists read by software from the paper's tables and supplementary files (Rummagene). Names were converted to human gene symbols, whatever the organism studied; row order is not kept.

Column: Data_Sheet_1.xlsx-TableS1-Table_S1_Results_of_SMR_integrates_BrainMeta_v2_eQTL_data_with_ADHD_GWAS_data
Caption: BrainMeta v2 eQTL data and 13 GTEx brain tissues data, respectively (Figure 1 and **Supplementary Tables S1**)  Click here for additional data file
Genes (210): ABHD17C ACOT13 ADAR ADORA3 AFG1L AGO2 AKTIP ALDH16A1 ANKRD28 ANKRD35 ANO10 AP4B1 ARHGAP21 ARHGEF7 ARID5B ARL17A ATG13 ATP13A2 B3GNT4 BCAS4 BLOC1S2 BLTP1 BMERB1 BORCS8 C19orf53 CALN1 CAMK1D CAPZA2 CARF CCDC148 CCDC78 CD151 CD40 CDH8 CEP164 CEP85 CHRNB2 CHST10 CNPY2 COL11A2 COL19A1 COMMD4 COQ10A CPNE7 CRHR1 CROCC CSNK1G2 CSPG5 CTNNB1 DCHS1 DHX30 DIRAS3 DUSP26 EBNA1BP2 ECM1 EIF4G3 ELOVL1 EMSY EPHA1 ESYT3 FAM110D FAM13A FAM222B FBLN1 FES FURIN FZD9 G2E3 GABRR2 GATB GATD1 GDF10 GGCX GIGYF2 GMPPB GNG12 GRK4 HAX1 HHIPL1 HIP1R HOMER1 HP HPR HYAL3 ICA1L IDNK IFT80 IGHMBP2 IL17RA IL23A INPP1 IQCJ KAT2B KCNMA1 KCTD16 KHDC3L KIFC2 KIZ KPNA4 LATS1 LEMD2 LRRC14 LRRC37A2 LSG1 LSM6 LSM8 MACO1 MAD1L1 MAN2B1 MAPRE3 MARCHF5 MAU2 MCRS1 MED19 MED8 MEGF11 MEI4 METRN MILR1 MNT MOCS2 MROH8 MRPL21 MRPL34 MTHFD1L MTRR MYH13 MYL7 NAA80 NAB1 NAPRT NBEAL1 NCK1 NCKAP5 NPY1R NUDCD1 NUDT17 NUP43 OSTN PAN2 PCLO PDE8A PEAK1 PEX26 PIDD1 PIP4K2A PNPLA2 POGZ POLR3C PPIL4 PRDX1 PTPN1 PYCR3 PYGO2 RAD52 RASA1 RBBP5 RBL2 REELD1 RHCE RHEBL1 RIT2 RMI1 RPL8 RWDD1 SBF1 SCFD1 SEC23IP SLC12A5 SLC25A15 SLC38A3 SLC9B1 SNORC SNUPN SPATS2 SPSB1 TARS1 TCF12 TCP11 TGFA TIE1 TM9SF3 TMBIM6 TMEM125 TMEM50A TMEM81 TP53AIP1 TRHR UBAP2L UBE2D3 UBXN11 UFL1 UMAD1 UNC13A WARS2 WASHC2A WDR11 WDR90 WFIKKN1 ZBTB35 ZDHHC14 ZDHHC5 ZFTRAF1 ZNF197 ZNF251 ZNF34 ZNF445 ZNF517 ZNF564 ZSWIM5

Column: Data_Sheet_1.xlsx-TableS2-Table_S2_Results_of_SMR_integrates_GTEx_brain_eQTL_data_with_ADHD_GWAS_data
Caption: BrainMeta v2 eQTL data and 13 GTEx brain tissues data, respectively (Figure 1 and **Supplementary Tables S1**)  Click here for additional data file
Genes (78): ADAMTS17 ALDH16A1 AMT ARHGEF7 ARL17A ARMC1 BLOC1S2 C19orf53 C2orf72 CCDC171 CCDC71 CEP164 CIAO3 CKAP2 COLEC11 CPSF1 CROCC DCHS1 FHIP1A FUT2 GATB GINM1 GPR83 GPX1 GRK4 GSDME HPR HYAL3 IFT80 IGHMBP2 IL17RA IQSEC1 KCNMA1 KHDC1L LATS1 LINGO2 LSG1 LYG1 MAN2B1 MANBA MEF2B MMEL1 MRGPRD MROH6 MRPL21 MRPL34 MTRR NAPRT NCKIPSD NME5 NUP43 PACSIN3 PIDD1 PLEKHM1 PNPLA2 POGZ PTGER3 PYCR3 RAD52 RBL2 RGPD8 RHCE RMDN1 RPL8 SCFD1 SH3D19 SNORC SNUPN STAT2 STYX TMEM50A WARS2 WDR11 WDR6 WFIKKN1 ZNF251 ZNF34 ZNF517
